Gene lists read by software from the paper's tables and supplementary files (Rummagene). Names were converted to human gene symbols, whatever the organism studied; row order is not kept.

Genes (14): TMEM179, TXNDC16, GPR12, TBC1D8, KLHL25, ZBTB34, NUAK1, SERTM1, NTF3, ITGB8, TCERG1, PCDH8, TMEM18, MZT1
Column: main.nxml--Gene_Nearest_gene
Caption: for the three predominant Prakriti groups separately. Novel SNPs with suggestive p-value 1 E-05 [**Table 1**]  Genome-wide suggestive significant (p-value < 1 E-05) variants associated with RA in total study cohort and Prakriti specific RA groups. The significance status of these SNPs in other groups are also shown. Positions refer to assembly GRCh37MZT1TCERG1LEF1-AS1TMEM179TMEM18TBC1D8NUAK1RP11-536O18.1CTC-498M16.4TXNDC16PCDH8KLHL25NTF3RP11-93I21.3SERTM1ZBTB34GPR12ITGB8

Paper: PMC9259475
